Paper: PMC6109231 (part 1 of 2)
Gene lists read by software from the paper's tables and supplementary files (Rummagene). Names were converted to human gene symbols, whatever the organism studied; row order is not kept.

Column: NIHMS981695-supplement-2.xlsx-XIC_fraction-4_proteins-genename
Caption: the remaining 538 unique complexes for a total of 772 complexes in our sample (**Table S1**)
Genes (2316): AASDHPPT, AATF, ABCD3, ABCE1, ABCF1, ABCF2, ABCF3, ABHD10, ABHD6, ABT1, ACAA2, ACADVL, ACAP1, ACBD3, ACIN1, ACLY, ACOX1, ACSL3, ACSL5, ACTA2, ACTB, ACTG1, ACTG2, ACTL6A, ACTL6B, ACTN1, ACTR1A, ADAR, ADARB1, ADD1, ADD2, ADD3, ADNP, ADRM1, AFF3, AFF4, AFG2A, AFG2B, AFG3L2, AGL, AGO2, AGPS, AGTPBP1, AHCTF1, AIFM1, AIMP1, AIMP2, AIP, AK6, AKAP1, AKAP12, AKAP9, AKIRIN2, ALDH1B1, ALDH3A2, ALYREF, AMOT, AMOTL1, AMT, ANAPC1, ANAPC10, ANAPC2, ANAPC4, ANAPC5, ANAPC7, ANGEL1, ANKHD1, ANKRD17, ANKRD28, ANKRD52, ANLN, ANO3, ANXA5, AP1M1, AP2A1, AP2B1, AP3M1, APLF, APP, AQR, ARGLU1, ARHGAP10, ARHGAP44, ARHGEF2, ARID1A, ARID1B, ARID2, ARID4B, ARIH1, ARL14EP, ARL6IP4, ARMC8, ARMCX3, ARPC5, ARPP19, ARVCF, ASCC1, ASCC2, ASCC3, ASF1B, ASH2L, ASL, ASPDH, ATAD1, ATAD3A, ATAD3B, ATN1, ATP1A1, ATP2A2, ATP2C1, ATP5F1A, ATP5F1B, ATP5F1C, ATP5F1D, ATP5F1E, ATP5IF1, ATP5MC1, ATP5ME, ATP5MF, ATP5MG, ATP5PB, ATP5PD, ATP5PF, ATP5PO, ATP6V0A1, ATP6V0A2, ATP6V0D1, ATP6V1A, ATP6V1B2, ATP6V1C2, ATP6V1E1, ATP6V1F, ATP6V1G1, ATP6V1H, ATR, ATXN2, ATXN2L, AUP1, AURKA, AVEN, BACC1, BAG1, BAG2, BAG6, BANF1, BANF2, BARD1, BAX, BAZ1A, BAZ1B, BAZ2A, BBS10, BBS12, BBS4, BBS7, BBS9, BCAR1, BCAS2, BCAT1, BCCIP, BCL6, BCLAF1, BDP1, BICD2, BICRA, BICRAL, BIN1, BIRC5, BIRC6, BLM, BLMH, BMS1, BNIP1, BNIP2, BOD1, BOD1L1, BOLA2, BOP1, BPGM, BPTF, BRCA1, BRCA2, BRCC3, BRD4, BRD8, BRD9, BRF1, BRIX1, BRMS1, BSG, BTAF1, BTF3, BUB1, BUB1B, BUB3, BUD13, BUD31, BYSL, BZW1, C10orf88, C12orf43, C18orf21, C19orf25, C19orf53, C1D, C1QBP, C1orf35, C8orf33, CACTIN, CAD, CADM1, CADM2, CADPS, CAGE1, CALM1, CALR, CALU, CANX, CAPN1, CAPRIN1, CAPZA1, CAPZA2, CAPZB, CARM1, CARS1, CASC3, CASK, CAV3, CAVIN3, CBX1, CBX3, CBX5, CCAR1, CCAR2, CCDC124, CCDC137, CCDC50, CCDC59, CCDC6, CCDC71, CCDC86, CCDC9, CCDC92, CCDC97, CCDC9B, CCNA2, CCNC, CCNK, CCNT1, CCNT2, CCP110, CCT2, CCT3, CCT4, CCT5, CCT6A, CCT6B, CCT7, CCT8, CD28, CD2AP, CD2BP2, CDC123, CDC16, CDC20, CDC23, CDC27, CDC37, CDC40, CDC42, CDC5L, CDC73, CDCA2, CDCA5, CDH1, CDH10, CDH2, CDK1, CDK12, CDK13, CDK15, CDK2, CDK2AP1, CDK5RAP3, CDK8, CDK9, CDKN2A, CDKN2AIP, CDR2L, CDV3, CEBPZ, CELF1, CENATAC, CENPA, CENPV, CEP131, CEP170, CEP170B, CEP290, CEP41, CETN2, CETN3, CFAP20, CFAP65, CGGBP1, CHAF1A, CHAF1B, CHCHD3, CHCHD6, CHD1, CHD3, CHD4, CHD5, CHD8, CHERP, CHLSN, CHMP4A, CHRAC1, CHTF18, CHTF8, CHTOP, CHUK, CIAO1, CINP, CIP2A, CIRBP, CIRSR, CKAP2, CKAP4, CKAP5, CLASP1, CLASP2, CLASRP, CLCN7, CLGN, CLINT1, CLIP1, CLK1, CLK2, CLK3, CLNS1A, CLP1, CLTC, CLUH, CNBP, CNOT1, CNOT10, CNOT11, CNOT12, CNOT2, CNOT3, CNOT4, CNOT6, CNOT6L, CNOT7, CNOT8, CNOT9, COG1, COG3, COG5, COG6, COG7, COG8, COIL, COL18A1, COPB2, COPG2, COPS2, COX17, COX5B, COX6B1, COX7A2L, CPSF1, CPSF2, CPSF3, CPSF4, CPSF6, CPSF7, CPT1A, CREBBP, CRNKL1, CSDE1, CSE1L, CSNK1A1, CSNK1D, CSNK1E, CSNK2A1, CSNK2A2, CSNK2B, CSRP1, CTCF, CTNNA1, CTNNA2, CTNNAL1, CTNNB1, CTNNBL1, CTR9, CTTN, CTTNBP2NL, CUL1, CUL4A, CUL4B, CUTC, CUX1, CWC15, CWC22, CWC27, CXCR2, CXXC1, CYC1, CYP27A1, DAD1, DAG1, DAP3, DARS1, DBT, DCAF1, DCLRE1B, DCLRE1C, DCP1A, DCP1B, DCP2, DCTN1, DCTN2, DCTN3, DDB1, DDB2, DDC, DDI2, DDOST, DDRGK1, DDX1, DDX10, DDX11, DDX17, DDX18, DDX20, DDX21, DDX23, DDX24, DDX27, DDX28, DDX31, DDX39A, DDX39B, DDX3X, DDX3Y, DDX41, DDX42, DDX43, DDX46, DDX47, DDX49, DDX5, DDX50, DDX51, DDX54, DDX55, DDX56, DDX6, DEAF1, DECR1, DECR2, DEK, DENR, DGCR8, DGKE, DHPS, DHX15, DHX16, DHX29, DHX30, DHX33, DHX35, DHX36, DHX37, DHX38, DHX57, DHX8, DHX9, DICER1, DIMT1, DIS3, DIS3L, DKC1, DLAT, DLD, DLL1, DLST, DMAC2L, DMAP1, DNAAF10, DNAJA1, DNAJA2, DNAJA3, DNAJB4, DNAJC21, DNAJC28, DNAJC8, DNM1, DNMT3B, DNTTIP1, DNTTIP2, DOK3, DPF1, DPF2, DPPA4, DPY30, DRG1, DRG2, DROSHA, DSCC1, DTD1, DUSP11, DYM, DYNC1H1, DYNC1I2, DYNC1LI1, DYNC1LI2, DYNC2I2, DYNLL1, DYNLL2, DYNLRB1, DYNLRB2, DYNLT1, DYNLT3, DYRK2, E2F6, EBNA1BP2, ECPAS, ECSIT, EDC3, EDC4, EDF1, EEA1, EEF1A1, EEF1A2, EEF1B2, EEF1D, EEF1E1, EEF1G, EEF2, EFTUD2, EGFL7, EGLN1, EHD2, EHMT2, EIF1, EIF1AX, EIF1AY, EIF2A, EIF2AK2, EIF2B1, EIF2B2, EIF2B3, EIF2B4, EIF2B5, EIF2S1, EIF2S2, EIF2S3, EIF3A, EIF3B, EIF3C, EIF3CL, EIF3D, EIF3E, EIF3F, EIF3G, EIF3H, EIF3I, EIF3J, EIF3K, EIF3L, EIF3M, EIF4A1, EIF4A3, EIF4B, EIF4E, EIF4EBP1, EIF4ENIF1, EIF4G1, EIF4G2, EIF4H, EIF5, EIF5B, EIF6, ELAVL1, ELOA, ELOC, ELP2, EMC1, EMC10, EMC2, EMC3, EMC4, EMC6, EMC7, EMC8, EMC9, EMD, EMG1, ENTREP3, EP300, EP400, EPB41L1, EPB41L3, EPC1, EPRS1, ERAL1, ERC1, ERC2, ERCC3, ERCC6, ERCC6L, ERI1, ERLIN1, ERLIN2, ESF1, ESPL1, ESS2, EWSR1, EXOC1, EXOC2, EXOC3, EXOC4, EXOC5, EXOC6, EXOC6B, EXOC7, EXOC8, EXOSC1, EXOSC10, EXOSC2, EXOSC3, EXOSC4, EXOSC5, EXOSC6, EXOSC7, EXOSC8, EXOSC9, FAF2, FAM120A, FANCD2, FANCI, FARS2, FARSA, FARSB, FASTKD2, FASTKD5, FAU, FAXC, FBL, FBXL15, FBXL8, FBXO44, FBXO7, FEN1, FGFR1OP2, FHL2, FILIP1, FIP1L1, FKBP3, FKBP8, FLII, FLNA, FLNB, FLNC, FLOT1, FLOT2, FMR1, FOCAD, FOXK1, FOXK2, FOXO3, FRAT2, FRG1, FSCN1, FTH1, FTO, FTSJ1, FTSJ3, FUS, FXR1, FYTTD1, G3BP1, G3BP2, GAA, GADD45GIP1, GANAB, GAPDH, GAR1, GATAD2A, GATAD2B, GBF1, GCC2, GCN1, GCSH, GDI2, GEMIN2, GEMIN4, GEMIN5, GEMIN6, GEMIN7, GEMIN8, GGA1, GJB2, GLCCI1, GLIS2, GLOD4, GLTP, GLYR1, GNAI3, GNG3, GNL1, GNL2, GNL3, GNL3L, GNPAT, GNPNAT1, GOLGA2, GOLGA3, GOLGA4, GOLGA7B, GOLGB1, GOLT1B, GORASP1, GPALPP1, GPATCH1, GPATCH8, GPC1, GPKOW, GPN1, GPRASP2, GRSF1, GRWD1, GSE1, GSPT1, GSS, GTF2B, GTF2E1, GTF2E2, GTF2F1, GTF2F2, GTF2H4, GTF2I, GTF3A, GTF3C1, GTF3C2, GTF3C3, GTF3C4, GTF3C5, GTPBP1, GTPBP4, GTSE1, GYG1, GYS1, GYS2, GZF1, H1-0, H1-1, H1-10, H1-2, H1-3, H1-4, H1-5, H2AC11, H2AX, H2AZ1, H2AZ2, H2BC14, H2BC21, H2BC26, H2BC3, H2BC5, H3-5, H3C1, H4C1, HADHA, HADHB, HAO1, HAT1, HAX1, HCFC1, HCFC2, HDAC1, HDAC2, HDAC3, HDAC6, HDGF, HDLBP, HEATR3, HECTD3, HERC1, HERC2, HERC5, HEXIM1, HJURP, HLTF, HMG20A, HMG20B, HNF4A, HNRNPA0, HNRNPA1, HNRNPA1L2, HNRNPA2B1, HNRNPA3, HNRNPAB, HNRNPC, HNRNPD, HNRNPDL, HNRNPF, HNRNPH1, HNRNPH2, HNRNPH3, HNRNPK, HNRNPL, HNRNPM, HNRNPR, HNRNPU, HNRNPUL1, HNRNPUL2, HOOK1, HOXD3, HP1BP3, HPF1, HS2ST1, HSD17B4, HSD3B2, HSP90AA1, HSP90AB1, HSP90B1, HSPA1B, HSPA2, HSPA4, HSPA4L, HSPA5, HSPA8, HSPA9, HSPB1, HSPD1, HSPE1, HSPH1, HTATSF1, HUS1, HUWE1, IARS1, IBTK, IFRD2, IGF2BP1, IGF2BP2, IGF2BP3, IK, IKBKB, IKBKG, IL36A, ILF2, ILF3, IMMT, IMP3, IMP4, IMPDH2, ING1, ING2, INO80C, INPP5E, INTS4, IP6K1, IPO11, IPO13, IPO5, IPO7, IQGAP1, IRF2BPL, ISY1, ITGA10, ITGA11, ITGA2, ITGA3, ITGA4, ITGA5, ITGA6, ITGA9, ITGAV, ITGB1, ITIH1, ITSN2, IWS1, JOSD1, KANK1, KANSL1, KARS1, KAT5, KAT8, KBTBD2, KBTBD4, KCMF1, KDM1A, KDM5C, KDM6A, KEAP1, KGD4, KHDRBS1, KHDRBS2, KIDINS220, KIF11, KIF13A, KIF14, KIF1B, KIF21A, KIF23, KIF2A, KIF4A, KIF5B, KIFC1, KIFC3, KIN, KLF16, KLHL12, KMT2A, KMT2B, KMT2C, KMT2D, KNOP1, KNSTRN, KPNA2, KPNA5, KPNB1, KRI1, KRR1, KRT1, KRT18, KRT2, KRT7, KTN1, LACTB, LAGE3, LAMB1, LAMB2, LAMC1, LAMP2, LAMTOR1, LAMTOR5, LARP1, LARP1B, LARP4, LARP4B, LARP7, LARS1, LAS1L, LBR, LDAF1, LEMD3, LENG1, LEO1, LGALS1, LGALS3, LIG3, LIG4, LIN28B, LIPJ, LLPH, LMNA, LMNB1, LOC102724594, LONP1, LPCAT1, LRCH3, LRIF1, LRPPRC, LRRC28, LRRC41, LRRC47, LRRC59, LRRFIP1, LRRFIP2, LSM1, LSM12, LSM2, LSM3, LSM4, LSM5, LSM6, LSM7, LSM8, LTN1, LTV1, LUC7L, LUC7L2, LUC7L3, LYAR, MACF1, MACROH2A1, MAD2L1, MAEA, MAGEB2, MAGOH, MAGOHB, MAGT1, MAK16, MALSU1, MAN2B1, MANF, MAP1B, MAP1S, MAP3K14, MAP4, MAP4K3, MAP7D1, MAPRE1, MARCKSL1, MARF1, MARK2, MARK3, MAT2A, MATR3, MBD2, MBD3, MBNL1, MBOAT1, MCAT, MCM10, MCM2, MCM6, MCRS1, MDC1, MDM2, MECP2, MED1, MED15, MED16, MED17, MED21, MED4, MEN1, MEPCE, MESD, METTL16, MFAP1, MGAM, MIA2, MIA3, MICAL3, MICU1, MICU2, MIDEAS, MKI67, MKKS, MKLN1, MKNK1, MKRN1, MLLT1, MMGT1, MOB4, MOGS, MON2, MORF4L1, MORF4L2, MOV10, MPG, MPHOSPH10, MPHOSPH6, MPP3, MPZL3, MRE11, MRM3, MRPL1, MRPL10, MRPL11, MRPL12, MRPL13, MRPL14, MRPL15, MRPL16, MRPL17, MRPL18, MRPL19, MRPL2, MRPL20, MRPL21, MRPL22, MRPL23, MRPL24, MRPL27, MRPL28, MRPL3, MRPL30, MRPL32, MRPL33, MRPL34, MRPL35, MRPL36, MRPL37, MRPL38, MRPL39, MRPL4, MRPL40, MRPL41, MRPL42, MRPL43, MRPL44, MRPL45, MRPL46, MRPL47, MRPL48, MRPL49, MRPL50, MRPL51, MRPL52, MRPL53, MRPL54, MRPL55, MRPL57, MRPL58, MRPL9, MRPS10, MRPS11, MRPS12, MRPS14, MRPS15, MRPS16, MRPS17, MRPS18A, MRPS18B, MRPS18C, MRPS2, MRPS21, MRPS22, MRPS23, MRPS24, MRPS25, MRPS26, MRPS27, MRPS28, MRPS30, MRPS31, MRPS33, MRPS34, MRPS35, MRPS5, MRPS6, MRPS7, MRPS9, MRTO4, MSH6, MSI2, MT-ATP6, MT-ATP8, MT-CO2, MT-CYB, MT-ND4, MT-ND5, MTA1, MTA2, MTA3, MTAP, MTERF3, MTHFD1, MTHFD1L, MTMR3, MTPAP, MTPN, MTREX, MTRR, MTX2, MUS81, MYBBP1A, MYC, MYCBP, MYCBP2, MYEF2, MYH13, MYH7B, MYL12B, MYL6, MYO1C, MZT2A, N4BP2, NAA15, NACA2, NAF1, NAGK, NANS, NAP1L1, NAP1L2, NAP1L4, NAPA, NARS1, NAT10, NAT2, NBAS, NBN, NCAPD2, NCAPD3, NCAPG, NCAPG2, NCAPH, NCAPH2, NCBP1, NCBP2, NCOA4, NCOA6, NCOR1, NCS1, NDE1, NDUFA1, NDUFA12, NDUFA13, NDUFA2, NDUFA3, NDUFA5, NDUFA6, NDUFA7, NDUFA8, NDUFA9, NDUFAF1, NDUFAF4, NDUFAF6, NDUFB1, NDUFB10, NDUFB11, NDUFB3, NDUFB4, NDUFB5, NDUFB6, NDUFB7, NDUFB8, NDUFB9, NDUFC2, NDUFS1, NDUFS2, NDUFS3, NDUFS4, NDUFS5, NDUFS6, NDUFS7, NDUFS8, NDUFV1, NDUFV2, NDUFV3, NECTIN1, NECTIN3, NEDD1, NEDD8, NEK9, NELFB, NEURL4, NEUROG2, NFRKB, NFYA, NGDN, NGRN, NHP2, NIFK, NIP7, NIPSNAP3A, NISCH, NKRF, NKTR, NLE1, NMI, NMNAT1, NMT1, NOAZFP, NOB1, NOC2L, NOC3L, NOC4L, NOL10, NOL11, NOL12, NOL6, NOL7, NOL9, NOLC1, NONO, NOP10, NOP14, NOP16, NOP2, NOP53, NOP56, NOP58, NOTCH1, NPM1, NPM3, NR3C1, NRP1, NSA2, NSD2, NSUN2, NTMT1, NUCB1, NUCLEOLIN, NUDT13, NUDT21, NUFIP1, NUFIP2, NUP133, NUP153, NUP50, NUP88, NVL, NXF1, OGDH, OGDHL, OGT, OS9, OTC, OXR1, OXSR1, P3H1, P4HA1, P4HA3, P4HB, PA2G4, PAAF1, PABPC1, PABPC4, PABPN1, PACS1, PAF1, PAGR1, PAIP2, PAK1IP1, PAK4, PAPOLA, PARN, PARP1, PARP2, PATJ, PAXBP1, PAXIP1, PAXX, PBRM1, PCBP1, PCBP2, PCF11, PCLAF, PCM1, PCNA, PCNT, PDCD11, PDCD6, PDCD7, PDCL3, PDE2A, PDE3A, PDHA1, PDHB, PDHX, PDS5A, PDS5B, PDZD11, PELO, PELP1, PES1, PFDN2, PFKL, PFN1, PGAM5, PGAP4, PHAX, PHB1, PHB2, PHF10, PHF20, PHF21A, PHF5A, PHF6, PHIP, PHOSPHO1, PI4K2A, PICALM, PIH1D1, PIM1, PIN1, PKD1, PLA2G4A, PLEC, PLEKHA3, PLN, PLRG1, PLXNA2, PLXNA3, PLXNA4, PMF1, PNN, PNO1, PNRC1, POLA1, POLA2, POLD3, POLDIP3, POLE, POLE2, POLE3, POLE4, POLH, POLR1A, POLR1B, POLR1C, POLR1D, POLR1E, POLR1F, POLR1G, POLR2A, POLR2B, POLR2E, POLR2H, POLR2J, POLR2L, POLR3E, POLR3GL, POLRMT, POMP, POP1, POP4, POP5, POP7, POR, POTEI, PPAN, PPARGC1A, PPHLN1, PPIA, PPIE, PPIG, PPIH, PPIL1, PPIL2, PPIL3, PPM1D, PPM1G, PPP1CA, PPP1CC, PPP1R10, PPP1R13B, PPP1R3D, PPP2CA, PPP2R1A, PPP2R3B, PPP4C, PPP4R2, PPP6R1, PPP6R3, PPWD1, PQBP1, PRDM15, PRDX3, PREB, PRKAR1A, PRKAR2B, PRKCSH, PRKDC, PRKRA, PRKRIP1, PRMT1, PRMT5, PRMT7, PROSER1, PRP4K, PRPF18, PRPF19, PRPF3, PRPF31, PRPF38B, PRPF4, PRPF40A, PRPF40B, PRPF6, PRPF8, PRPS1, PRPSAP2, PRR11, PRRC2A, PRRC2B, PRRC2C, PRUNE2, PSIP1, PSMA1, PSMA2, PSMA3, PSMA4, PSMA5, PSMA6, PSMA7, PSMA8, PSMB1, PSMB10, PSMB2, PSMB3, PSMB4, PSMB5, PSMB6, PSMB7, PSMB8, PSMB9, PSMC1, PSMC2, PSMC3, PSMC4, PSMC5, PSMC6, PSMD1, PSMD10, PSMD11, PSMD12, PSMD13, PSMD14, PSMD2, PSMD3, PSMD4, PSMD5, PSMD6, PSMD7, PSMD8, PSMD9, PSME1, PSME2, PSME3, PSME4, PSMF1, PSMG1, PSMG2, PSMG3, PSMG4, PSPC1, PTBP1, PTCD1, PTCD3, PTDSS1, PTDSS2, PTGES3, PTPN23, PTTG1, PUF60, PUM3, PURA, PURB, PUS7, PWP1, PXDN, PYCR3, PYM1, RAB10, RAB13, RAB14, RAB1A, RAB1B, RAB4B, RAB5C, RAB8A, RABEP2, RABIF, RABL6, RACGAP1, RACK1, RAD1, RAD17, RAD21, RAD23B, RAD50, RAD9A, RAE1, RALY, RAN, RANBP2, RANBP9, RANGAP1, RARS1, RASA1, RB1, RBBP4, RBBP5, RBBP7, RBL1, RBL2, RBM10, RBM14, RBM15, RBM17, RBM19, RBM22, RBM23, RBM25, RBM26, RBM28, RBM3, RBM33, RBM34, RBM39, RBM4, RBM7, RBM8A, RBMX, RBMX2, RBMXL1, RBX1, RCC1L, RCC2, RCN1, RCN2, RCOR1, RCOR3, RDX, RELB, REX1BD, REXO4, RFC1, RFC2, RFC3, RFC4, RFC5, RGPD8, RHOT2, RIC3, RIDA, RIGI, RINT1, RIOK2, RIOX1, RIOX2, RMND5A, RMP64, RNF10, RNF2, RNF20, RNF40, RNF5, RNGTT, RNH1, RNPC3, RNPS1, RO60, RPA1, RPA2, RPAP3, RPF1, RPF2, RPL10, RPL10A, RPL10L, RPL11, RPL12, RPL13, RPL13A, RPL14, RPL15, RPL17, RPL18, RPL18A, RPL19, RPL21, RPL22, RPL22L1, RPL23, RPL23A, RPL24, RPL26, RPL26L1, RPL27, RPL27A, RPL28, RPL29, RPL3, RPL30, RPL31, RPL32, RPL34, RPL35, RPL35A, RPL36, RPL36A, RPL36AL, RPL37, RPL37A, RPL38, RPL39, RPL3L, RPL4, RPL41, RPL5, RPL6, RPL7, RPL7A, RPL7L1, RPL8, RPL9, RPLP0, RPLP1, RPLP2, RPN1, RPN2, RPP14, RPP21, RPP25, RPP25L, RPP30, RPP38, RPP40, RPS10, RPS11, RPS12, RPS13, RPS14, RPS15, RPS15A, RPS16, RPS17, RPS18, RPS19, RPS2, RPS20, RPS21, RPS23, RPS24, RPS25, RPS26, RPS27, RPS27A, RPS27L, RPS28, RPS29, RPS3, RPS3A, RPS4X, RPS4Y1, RPS5, RPS6, RPS7, RPS8, RPS9, RPSA, RPUSD3, RRBP1, RRN3, RRP12, RRP15, RRP1B, RRP8, RRP9, RRS1, RSBN1, RSBN1L, RSF1, RSL1D1, RSL24D1, RSPH9, RSRC1, RSRC2, RTCB, RTF1, RTRAF, RUFY1, RUVBL1, RUVBL2, SAAL1, SACK1H, SACM1L, SAFB, SAFB2, SAMD9, SAMM50, SAP130, SAP18, SAP30, SART1, SART3, SAV1, SBF1, SCAF1, SCAF4, SCAF8, SCAMP1, SCAMP2, SCAMP3, SCAMP5, SCFD1, SCFD2, SCIN, SCMH1, SCYL1, SCYL2, SDAD1, SDC2, SDCBP, SDE2, SEC13, SEC16A, SEC61A1, SEC63, SEL1L, SELENOH, SELENOS, SEMA3C, SENP3, SERBP1, SERPIND1, SETD1A, SETD1B, SF1, SF3A1, SF3A2, SF3A3, SF3B1, SF3B2, SF3B3, SF3B4, SF3B5, SF3B6, SFI1, SFPQ, SFXN1, SH3GLB1, SHCBP1, SHQ1, SIGLEC12, SIKE1, SIN3A, SIN3B, SIRT1, SKIC2, SKIC3, SKIC8, SKP1, SKP2, SLC25A10, SLC25A11, SLC25A20, SLC25A25, SLC25A3, SLC25A4, SLC25A5, SLC25A6, SLC30A4, SLC39A7, SLC3A2, SLC7A8, SLIRP, SLMAP, SLTM, SLU7, SMAD2, SMARCA1, SMARCA2, SMARCA4, SMARCA5, SMARCAD1, SMARCB1, SMARCC1, SMARCC2, SMARCD1, SMARCD2, SMARCD3, SMARCE1, SMC1A, SMC2, SMC3, SMC4, SMCHD1, SMG1, SMG6, SMG8, SMN1, SMNDC1, SMU1, SNAP23, SND1, SNIP1, SNRNP200, SNRNP25, SNRNP27, SNRNP35, SNRNP40, SNRNP48, SNRNP70, SNRPA, SNRPA1, SNRPB, SNRPB2, SNRPC, SNRPD1, SNRPD2, SNRPD3, SNRPE, SNRPF, SNRPG, SNRPN, SNU13, SNW1, SP1, SP100, SPAG5, SPATS2, SPATS2L, SPDL1, SPEF2, SPEN, SPOCK1, SPOUT1, SPTAN1, SPTBN1, SPTBN2, SPTY2D1, SQSTM1, SRBD1, SRCAP, SREK1, SRP14, SRP19, SRP68, SRP72, SRP9, SRPK1, SRPK2, SRPRA, SRPRB, SRRM1, SRRM2, SRRT, SRSF1, SRSF10, SRSF11, SRSF12, SRSF2, SRSF3, SRSF4, SRSF5, SRSF6, SRSF7, SRSF8, SRSF9, SS18, SSB, SSRP1, STAG1, STAG2, STAMBPL1, STAP1, STAT3, STAT5A, STAT5B, STAU1, STAU2, STBD1, STEEP1, STIP1, STK3, STK39, STK4, STOML2, STRAP, STRBP, STRIP1, STRIP2, STRN, STRN3, STRN4, STT3A, STT3B, STX16, STX18, STX4, STX5, STX6, SUB1, SUDS3, SUGP1, SUGP2, SUMO1, SUMO4, SUN2, SUPT16H, SUPT5H, SUPV3L1, SURF6, SUZ12, SYF2, SYMPK, SYNCRIP, SZRD1, TACC1, TACC2, TAF1, TAF10, TAF12, TAF15, TAF4, TAF6, TAF7, TAF9, TAOK1, TARBP2, TARDBP, TATDN1, TBC1D1, TBC1D8, TBL1X, TBL1XR1, TBL1Y, TBL2, TBL3, TBP, TBPL1, TBX20, TCEA1, TCERG1, TCERG1L, TCF25, TCF4, TCF7L2, TCOF1, TCP1, TECR, TELO2, TENT2, TENT4B, TERF2, TERF2IP, TEX10, TFB1M, TFIP11, TFRC, THADA, THAP11, THOC1, THOC2, THOC3, THOC5, THOC6, THOC7, THRAP3, TIAL1, TIMM10B, TIMM23, TIMM44, TIMM50, TINF2, TJP1, TMCO1, TMEM160, TMEM33, TMEM43, TMEM50A, TMEM87A, TMOD1, TMPO, TMPPE, TMUB1, TNFRSF10B, TNK1, TNPO1, TNRC6B, TNRC6C, TOE1, TOMM20, TOMM22, TOMM40, TOMM5, TOMM6, TOMM7, TOMM70, TOP1, TOP2A, TOP2B, TOP3A, TOX4, TP53, TP53BP1, TPP2, TPPP3, TPR, TRA2A, TRA2B, TRAK1, TRAP1, TRAPPC13, TRIM2, TRIM25, TRIM26, TRIM27, TRIM28, TRIM38, TRIOBP, TRIP12, TRIP4, TRIR, TRMT1, TRMT112, TRMT1L, TRMT6, TRRAP, TRUB2, TSC2, TSLIG2, TSLIG3A, TSLIG3B, TSPYL2, TSR1, TSR2, TSSK1B, TTC14, TTC4, TTF1, TTI1, TUBA1A, TUBA1C, TUBA3C, TUBA3E, TUBA8, TUBB, TUBB1, TUBB2B, TUBB4A, TUBB6, TUBGCP2, TUBGCP3, TUBGCP6, TUFM, TUSC3, TUT1, TXLNA, TXLNG, TXN, TXN2, TXNL1, TXNL4A, TXNRD2, U2AF1, U2AF2, U2SURP, UACA, UBA52, UBAP2L, UBE2A, UBE2E1, UBE2S, UBE3A, UBE3C, UBQLN1, UBQLN2, UBR1, UBR4, UBR5, UBXN4, UCHL5, UFL1, UFM1, UGCG, UGT3A1, UPF1, UPF2, UPF3A, UPF3B, UQCR10, UQCRB, UQCRC1, UQCRC2, UQCRFS1, UQCRH, URI1, USE1, USP1, USP10, USP12, USP14, USP16, USP19, USP28, USP36, USP39, USP46, UTP14A, UTP15, UTP18, UTP20, UTP23, UTP3, UTP4, UXT, VAC14, VAMP3, VAMP8, VAPA, VAPB, VARS1, VBP1, VCP, VDAC1, VDAC2, VDAC3, VDR, VIRMA, VMA12, VPS13A, VPS16, VPS18, VPS39, VPS41, VPS72, VRK2, WAPL, WAS, WBP11, WBP4, WDHD1, WDR12, WDR18, WDR26, WDR36, WDR37, WDR44, WDR48, WDR5, WDR6, WDR82, WDR83, WIPI1, WIZ, WNK1, WRN, WTAP, WWTR1, XAB2, XIAP, XPC, XPO1, XPO4, XPO5, XPOT, XPR1, XRCC1, XRCC5, XRCC6, XRN1, XRN2, YARS2, YBX1, YBX2, YBX3, YEATS4, YME1L1, YTHDC1, YTHDC2, YTHDF2, YTHDF3, YWHAB, YWHAE, YWHAH, YY1, ZBTB11, ZBTB2, ZBTB24, ZBTB5, ZBTB7B, ZC3H10, ZC3H14, ZC3H15, ZC3H18, ZC3H4, ZC3H7B, ZC3H8, ZC3HAV1, ZCCHC3, ZCCHC8, ZCCHC9, ZCRB1, ZEB2, ZFC3H1, ZFP62, ZFR2, ZFTRAF1, ZFYVE27, ZKSCAN8, ZMAT5, ZMYM2, ZMYM3, ZMYM4, ZMYND8, ZNF189, ZNF207, ZNF217, ZNF219, ZNF22, ZNF281, ZNF326, ZNF335, ZNF346, ZNF512, ZNF524, ZNF541, ZNF574, ZNF579, ZNF592, ZNF593, ZNF621, ZNF622, ZNF629, ZNF668, ZNF687, ZNF689, ZNF768, ZNF770, ZNF771, ZNF777, ZNF830, ZNF93, ZNHIT3, ZNRD2, ZRANB2, ZRSR2, ZSCAN25, ZSWIM6, ZW10, ZWILCH, ZWINT
